Paper: PMC12627441
Gene lists read by software from the paper's tables and supplementary files (Rummagene). Names were converted to human gene symbols, whatever the organism studied; row order is not kept.

Column: 41598_2025_Article_24211.nxml-Table_2-ID; 41598_2025_Article_24211.nxml-Table_4-Unnamed_0
Genes (10): ATP5PF, F10, F11, F12, F2, F3, F5, F7, F8, F9
